Paper: PMC4423968
Source: Rummagene, which extracts columns of genes from supplementary tables. Genes are given as human symbols even where the study used another organism, and not in the table's order.

Column: pone.0124860.s007.xlsx-conserved_targets-ortholog_ID; pone.0124860.s007.xlsx-conserved_targets-name
Caption: and 424 (ping-pong-z-score = 13.4) different genes in mouse and human, respectively (Fig 3B; **S2 File**)  Target genes and ping-pong signatures of gene-derived small RNAs in pig, mouse, and human.(XLSX)  Click here for additional data file
Genes (7): H2AC11 LRRC37A LRRC37A2 NUTM2A NUTM2B NUTM2D NUTM2E
